Paper: PMC12541853
Gene lists read by software from the paper's tables and supplementary files (Rummagene). Names were converted to human gene symbols, whatever the organism studied; row order is not kept.

Column: tlcr-14-09-3410.nxml-Table_2-Gene
Genes (5): STK11 TP53 ALK EGFR KRAS

Column: tlcr-14-09-3410-supplementary.pdf-1-Unnamed_0
Genes (7): RET ERBB2 STK11 PIK3CG BRAF MET TP53
